Source: Rummagene, which extracts columns of genes from supplementary tables. Genes are given as human symbols even where the study used another organism, and not in the table's order.

Genes (23): APBA2, DSCAML1, ELAC2, FEN1, GRHL3, GRID2, GSE1, LRRC3, MUC16, MUC2, NARF, NBEAL1, PCDHA4, POLR3C, PPP1R3A, RBFOX1, SCN1B, TCF7L1, TEX13B, TTR, UBA1, ZNF142, ZYG11A
Column: srep03623.pdf-0-gene_name

Paper: PMC3887377
